Paper: PMC12570460
Gene lists read by software from the paper's tables and supplementary files (Rummagene). Names were converted to human gene symbols, whatever the organism studied; row order is not kept.

Column: 40001_2025_3272_MOESM3_ESM.xlsx-Sheet1-Gene
Genes (532): RHOC, RFLNB, TNFSF10, LST1, LDLR, CD48, SPCS2, RPS18, RGL4, RPLP2, FRAT2, CDC42SE1, CAPG, STEAP4, SRA1, RBP7, RPS9, RPL5, COMMD6, RSL24D1, MRPL20, DUT, TANK, SDF2L1, SLC16A3, RP2, PYGL, S100A12, PSMA4, IFNGR2, CRIP1, ANXA3, NICOL1, TMEM258, TRMT6, MPEG1, PGAM1, SRSF3, HBG1, RPL32, PSMD1, SELL, COPB2, PKM, CDA, RGS18, HBG2, PAFAH1B1, AGFG1, DNAJA1, HIPK1, BAZ1A, NABP1, VNN1, CD14, MAP2K6, EIF2S3, HIPK2, B4GALT5, LSP1, SDCBP, CD55, CES1, RBM47, IVNS1ABP, DYSF, KLF2, FLOT2, HIP1, IFNGR1, RPL29, MCTP2, CD93, TRPS1, TUBA1B, UQCRB, ASPH, FPR2, SIPA1L1, FPR1, RPS29, HSP90B1, NKG7, OXA1L, SAP30, HMGB1, CD82, NMT1, PCNX1, FOSB, PTPRE, GIMAP4, ID2, CLEC4D, NUCKS1, UBALD2, GPX4, CST7, IFITM3, F5, MYL12A, LRRK2, C16orf54, NSA2, RPS23, RPS15, CXCL8, TLR8, RACK1, PHC2, ARF4, FFAR2, PCMT1, HSPE1, CPVL, POLR1D, PABPC4, IFI30, IRF2BP2, LMNA, S100A9, EEF1A1, ZBTB43, CAP1, ATP1A1, MTHFS, HLA-DMA, ARPC5, NUFIP2, S100A8, RPL13A, VNN2, TSPO, ANXA1, TNFRSF1A, MT-ND5, COX7C, PADI4, STX11, CYRIB, KPNB1, RSL1D1, NR3C1, UCP2, MT-ATP6, PTP4A2, CD300E, EIF3F, PSMA7, DPYSL2, TNFAIP3, TLR4, PTK2B, PCNA, TIMP1, SLC36A4, SBNO2, VCAN, ALOX5, LIMS1, NFKBIA, LAMTOR4, BCL2A1, RPL22, POU2F2, CCNL1, ACTG1, PFKFB3, SLC2A3, HP, SAMSN1, IL6R, PSMB8, FOXP1, CD63, KDM5A, MT-CO1, ARLN, RPS26, RPL36, AHSA1, MT-ND3, EIF4B, RPL31, ITGA4, DYNLL1, ATP6AP2, SETX, CDK2AP2, RPS17, RIOK3, GLIPR1, SLC25A6, MT-ND4, PABPC1, PPP4R2, TPM4, RPL24, AHR, SNRPG, NFE2L2, EEF1G, RRAS, PLSCR1, HBA1, BTF3, UBC, ATP1B3, DUSP1, ACSL1, PCBP2, NAIP, SERPINB9, BHLHE40, ANP32B, RPS20, IL1B, RAB20, CLEC2B, GK5, MEGF9, MYADM, LRG1, LTA4H, PSMA6, HSPA5, SERTAD2, RAB7A, PNRC1, GLIPR2, DNASE2, STK17B, GRINA, CD36, LDHA, LTB, XBP1, MCL1, RPL37A, ZBTB16, RAN, FKBP5, LITAF, RPL41, C3AR1, ETS2, NINJ1, VAMP5, NCF2, CEBPD, LYST, IER5L, SLC38A2, FXYD5, RASA2, RPL35, GPI, LY96, MSRB1, FBP1, UBA52, MCEMP1, HSPA8, JDP2, BASP1, RNF149, EIF3D, HSPD1, STOM, HRH2, VPS35, HNRNPF, CD37, NQO2, SLC31A2, PAG1, HBB, DGAT2, S100A4, CNIH4, COPS9, C1QA, VCL, ATP6V1A, MAP3K1, CAPZA1, NFE2, POMP, IRAK3, PLAC8, HSP90AA1, TOP1, AIF1, QPCT, RPS25, COPB1, H3-3B, DHX36, LY86, SH3BP5, HMGB2, MT2A, G0S2, MAP2K1, RPL38, JUN, STK17A, NAP1L1, ANKRD11, TUBA1A, CCND3, TMEM256, GLUL, EIF1, RPL27A, LRRFIP1, SEC11A, NOP53, TMPO, LILRB3, ATP5F1E, RPL26, LIMK2, COPA, CTSS, MBOAT7, MARCKS, LAMTOR1, CREBRF, ERH, RAB10, CD163, RPS19, LILRA5, CSF1R, SERPINB1, NFKBIZ, LILRA6, PFDN5, TNNT1, PLBD1, MANF, ADGRG3, KDM6B, RAB27A, ELOB, RBMS1, CALR, ASGR2, RAC2, EIF5A, UBE2J1, MAP3K8, EIF4EBP1, PRDX3, CYSTM1, S100A11, RPS4X, UBB, MAPK14, RAP1B, FGD4, RPL37, RPS27, RPL28, AREG, PSMB3, RIPOR2, RPL36A, SOD2, CD302, SEC62, PRDX5, WSB1, DBNDD2, IER2, RPS13, MIF, PGK1, STXBP2, FXR1, DSTN, AQP9, GSTK1, RNASE2, H2AZ1, EEF2, SMAD7, FBXL5, SF1, IPMK, ARL4A, RPL18, SLA, TXNIP, ITGB2, EPC1, EIF3G, NAMPT, SLC11A1, IL1R2, NUMB, HSP90AB1, RPL14, GYG1, SKAP2, EEF1D, HNRNPA2B1, LTB4R, MYL12B, RPS28, SRGN, RPL6, COG3, THEMIS2, THRAP3, GCH1, FGR, CD99, GSTP1, RPL35A, METRNL, RPS27A, POR, PPT1, KYNU, IFI16, RPS16, GNG10, CLIC1, SLC25A36, HBA2, LGALS3, C5AR1, CKAP4, RPL15, HMGB3, FLOT1, HCK, TLR2, ECE1, PTAFR, SQOR, CLEC5A, THBS1, SRSF2, TKT, CLU, ENO1, HSPA1A, RILPL2, MXD1, SAT1, PTPN12, ANKRD28, LYN, NPTN, HLX, RPS24, CPD, MNDA, ALOX5AP, CFLAR, STMN1, CCR1, RPS8, BCL6, MLKL, MPO, FOLR3, RPL36AL, METTL9, CNOT1, SFT2D1, TNFSF13B, LSM6, CYP1B1, MAPKAPK3, TAF7, CCT5, RGS2, CARS2, RPS4Y1, IRS2, PIM3, RPS15A, SERPINB10, TFRC, MS4A4A, CLEC4E, RPL30, SEPHS2, ABHD5, ZFP36L1, EIF4E3, TMSB10, SELENOK, PCBP1, RPL34, TREM1, PTPRC, IL1RAP, CR1, TMA7, MX2, DNAJB11, TSPAN14, CEBPB, GLRX, GK, GCA, LMNB1, MTSS1, CD58, TOMM7, RAB31, IL10RB, RETN, SREK1, PROK2, PHF20L1, RPS14, RPL39, NRBF2, RPS21, TOMM20, FCER1G, IL18R1, APOBEC3A, BLVRB, PPP1R12A, ARF6

Column: 40001_2025_3272_MOESM4_ESM.xlsx-Sheet1-gene
Genes (552): MT-ND4, PSMA7, IDI1, TRADD, CCDC167, ARF1, GLRX, RICTOR, ZBTB16, TXN, SYAP1, HINT1, NBEAL1, BCLAF1, DYNLL1, GADD45B, GPR171, SEC61B, YPEL3, HMGB1, RBM38, CALM1, PFN1, EPC1, COTL1, SLC38A2, DDIT3, NDUFB2, TNFRSF1B, FOS, H3-3B, ARID4B, CD247, ARPC3, TLE4, CD53, CIB1, TXK, EEIG1, EIF4A1, CTSL, IL7R, CHST11, PHACTR2, ELOB, S100A6, PRRC2C, DDX21, KLRK1, SMAP2, RPS18, EZR, RNMT, STK17A, OCIAD2, CAPG, ROMO1, RHOA, YWHAB, HIPK1, ARL4A, PABPC1, MBP, NPM1, EPB41, COX5A, EMP3, IL2RA, EML4, C12orf75, TPM3, LITAF, P4HB, RBX1, CEBPB, CD8B, PTGER4, TBC1D10C, ANXA2, DUSP11, RNF125, CSTB, DOK2, UGCG, ARPC4, SRSF5, NME1, CLIC1, ARHGAP45, ANTKMT, ARL6IP5, MT-CO2, RSRC2, TAGLN2, TIFA, ZNF292, RPS26, LSP1, GIMAP5, HSPA8, CYBA, UBL5, ANXA11, GATA3, RPL39, LIME1, BCL2L11, VSIR, XRCC5, HIC1, C1orf56, MT-CO1, ATP6V0C, NDFIP1, COX4I1, G3BP2, YTHDC1, PIK3IP1, PIM3, MTERF4, PBXIP1, TUBA4A, INTS6, RETREG1, TENT5C, TUBB4B, CD55, YPEL5, N4BP2L2, TSPAN14, IFITM1, NCOR2, PRELID1, ELF1, MRFAP1, CD63, PCNT, TSPO, OAZ1, TMBIM4, DAD1, OPTN, HBA2, HCST, LRRFIP1, PYHIN1, EVI2B, NUCB2, SDCBP, BCL2, NFKB1, NUCKS1, MAGED2, SYNE2, DNAJB6, RGCC, SF3B5, MT-ND5, S1PR4, RNF213, ATP5MJ, BATF, CORO1B, TAX1BP1, GZMA, ARHGAP15, ARPC5, CHCHD2, ZC3H15, C12orf57, DNAJA1, TMA7, FAM177A1, FOSB, APBB1IP, SF1, PPP1CA, MT2A, CHI3L2, SERF2, EIF1B, P2RY10, RPLP2, LIMD2, PPIB, GIMAP7, FAM107B, MRPS6, PTPRC, BIRC2, RPS27, ZFP36L2, CASP4, BTG3, CYTIP, NICOL1, MAF, IRF2BP2, OSER1, RSRP1, VAMP8, YWHAQ, LIMS1, PREX1, RPS28, S100A4, CLEC2D, CAP1, GADD45A, H4C3, RPS11, CRIP1, MYL12B, AHNAK, MARCKSL1, KLF6, B2M, TAF1D, COX6A1, HPGD, ACTN4, FOSL2, CD27, EIF4A2, DHX36, VIM, SBDS, PPIA, CAST, IRF1, TRAT1, IFITM2, CEMIP2, IL2RG, PET100, RPS4Y1, NDUFV2, CTSC, CITED2, TUBA1A, MIF, SAMSN1, ERC2, GBP2, A1BG, CNOT6L, CD2, USP3, GNG5, CXCR4, NDUFA13, SFXN1, CSKMT, ZFP36L1, UBC, PRDX1, CD69, RAC2, CKLF, SP110, MT-ND3, ERN1, IL16, TGFB1, CCND3, LEF1, BACC1, CTLA4, ABHD17A, SEC11A, ACTR3, USP15, MT-ATP6, HSP90AB1, GIMAP4, ITGB7, CCR7, KLRG1, GNAI2, ANKRD12, IFI16, SOCS1, KRAS, SHMT2, LY6E, DDX24, KLF3, DYNLT1, FXYD5, AIF1, TES, PDE3B, SEC61G, ARHGDIA, UCP2, LGALS1, MT-ND2, RPS8, TLE5, GYPC, ANXA5, TOB1, IKZF1, ARHGDIB, CD3D, SREK1, RBMX, PDE4D, SGK1, CD37, PTMA, IQGAP2, PCSK7, S100A10, PPP2R5C, DNAJB1, MT-ND1, SH3BGRL3, CYCS, SS18L2, HLA-A, SUB1, LCP1, MYH9, TXNIP, NUP50, ARPC1B, MORF4L1, ISG15, EIF5A, GPR183, NELL2, TMEM156, HOPX, MCL1, CD99, NMT1, UBE2B, PSMB10, RILPL2, NCOA7, JUND, NPDC1, MAL, PDE4B, RIPOR2, SUMO2, SPINT2, LST1, RGS10, GZMM, S100A11, TCF7, ZNF644, RPS29, IKZF2, SRRM1, CCNL1, NINJ1, ZFP36, TBC1D4, SOX4, DDIT4, BIRC3, PPP1R10, ETF1, CCT3, TPI1, PDCD4, CMTM3, TBCB, ISG20, SPCS2, ARPC2, COX7B, CFL1, PELI1, MYL6, ACTB, GBP5, CLEC2B, KLRB1, NDUFB7, ETS1, PRKX, CNOT1, BANF1, MAPK1IP1L, ZNF331, LTB, NSD3, ISCA1, S100B, ANP32E, FKBP5, TSC22D3, OXNAD1, IQGAP1, SELENOK, DDX5, UBE2K, TUBA1B, TLN1, RPL36AL, TOX, BTG2, STK17B, HLA-E, TCF25, JUN, GAPDH, ATP6V0E1, ARMH1, TIMP1, SLC2A3, RPL8, TMEM258, NUCLEOLIN, PSME1, POLR2L, FKBP11, ANXA1, SAT1, NSMCE3, SELL, TPST2, DUSP1, FTH1, UGP2, COX17, CSRNP1, SYF2, MAP3K8, ITGB1, AAK1, PDIA6, RNF145, SSR2, CD52, PLEKHO1, FLNA, BIN2, CLK1, WHAMM, NFKBIA, STK4, MSN, EIF1AY, TPM4, HSPD1, CARD16, EAPP, BCL11B, PNRC1, DBI, RTKN2, HSPA5, ACTG1, NFKBIZ, JUNB, RPS3A, SRGN, TNFAIP3, LEPROTL1, SRSF7, PLP2, PASK, HSP90AA1, ITGA4, CDC42SE1, FTL, RPS10, ITM2A, UBB, SSR4, LAPTM4A, RHOG, HAUS3, ARID5B, SPOCK2, GUK1, MT-CO3, FNBP1, SLCO3A1, FOXP1, EIF1, CAPZA1, NEDD8, SATB1, CD6, PPP1R15A, PSME2, OST4, SSBP4, PRMT2, NR4A2, RBM39, KLF2, PTGER2, RORA, CD8A, CAPZB, YWHAZ, PPDPF, TRIR, COX8A, TRIM8, P2RY8, RPS21, PIK3CA, IER2, RNF19A, OSTF1, KRTCAP2, GSTK1, TRAPPC1, CLDND1, TBCA, PLAAT4, MT-CYB, IL32, PDIA3, CALM2, CORO1A, HLA-B, NME2, PTPN7, PLAC8, MYL12A, TRA2A, BTG1, HLA-C, DDX6, SARAF, FYB1, PSMB3, DUSP2, ITGA6, JMJD1C, ARL4C, BRD2, AQP3, TMSB4X, TRABD, CREM, PIK3R1, SSH2, SEC62, ZNF90, RGS1, SAMHD1, CDKN1B

Column: 40001_2025_3272_MOESM4_ESM.xlsx-Sheet1-gene_1
Genes (547): BCL2, ETS1, SF3B5, NDFIP1, CNOT1, IL2RA, PRDX1, MAGED2, ABHD17A, EVI2B, RILPL2, NFKB1, ACTB, SUB1, ARID5B, NUCKS1, CD53, EMP3, P4HB, NUCB2, TUBA1B, RPS8, CAST, BACC1, FNBP1, TMBIM4, BTG3, IL7R, RHOG, RETREG1, ZNF331, C12orf57, FOXP1, ANTKMT, VAMP8, SLC38A2, MIF, TENT5C, MT-CO2, CIB1, ARHGAP15, HSP90AB1, MTERF4, EAPP, NICOL1, SRSF5, CD37, SH3BGRL3, TBC1D4, ITM2A, RICTOR, CALM1, ERN1, PPIB, CSTB, PSMA7, CARD16, WHAMM, PPDPF, MT-ND2, ARPC2, GYPC, PRMT2, N4BP2L2, ARHGDIA, PTGER4, TMEM258, TIFA, DNAJB1, PCNT, ISCA1, CTSC, SRRM1, EIF1B, NDUFB7, PNRC1, IKZF2, SPCS2, NUP50, TSC22D3, MT-ND1, OPTN, HLA-C, MAF, CLIC1, PIM3, FTH1, STK17B, RPS26, NCOR2, CFL1, S100A10, GSTK1, COX7B, ZFP36, ZC3H15, GPR171, IQGAP1, NSD3, SP110, MRFAP1, RGCC, TCF25, NME1, CD27, PIK3R1, FOSB, TRABD, MARCKSL1, SOX4, MT-ND3, CD8B, EML4, RBM39, S100A4, BTG2, IFITM1, HSPA5, SDCBP, A1BG, YWHAB, TSPO, PPP1R15A, JUNB, EPC1, TRA2A, HIPK1, CEMIP2, CD8A, FOS, CD99, SLC2A3, PRELID1, BTG1, KRAS, LAPTM4A, ANXA5, ACTG1, COX5A, RGS1, SGK1, ZNF90, ARL4A, RAC2, TBC1D10C, PPIA, PDIA3, SEC61G, ATP5MJ, UCP2, SOCS1, CLK1, ANXA1, LGALS1, CCT3, CSKMT, GATA3, RIPOR2, H4C3, TLE4, SEC62, CEBPB, OXNAD1, YPEL3, MT-ATP6, TUBA4A, S100B, ZFP36L1, SSR4, ZNF644, ITGA6, CTLA4, SELENOK, PSMB3, JUND, TAF1D, CASP4, LSP1, ACTN4, YWHAQ, PLAC8, SAMSN1, ETF1, USP3, SATB1, DNAJA1, MYL12A, NSMCE3, SERF2, RSRC2, IFITM2, RPS27, DBI, FKBP11, RGS10, IER2, MSN, CD63, MT-CO1, MYH9, IRF2BP2, TRIM8, KLF3, SFXN1, JUN, ROMO1, CYBA, CHCHD2, ARHGDIB, ZFP36L2, ANKRD12, PSME1, PIK3IP1, TAX1BP1, TNFAIP3, SRGN, HCST, FAM107B, COTL1, NDUFB2, SYNE2, S100A6, CD3D, EPB41, MAPK1IP1L, LEPROTL1, RPS28, EIF1, HOPX, CMTM3, PTPRC, P2RY10, OST4, PREX1, FAM177A1, HLA-A, RNF213, CD69, NME2, GIMAP7, CXCR4, SAMHD1, LIMD2, KLRG1, TOB1, STK4, LRRFIP1, DNAJB6, TPM3, AHNAK, DDIT4, PBXIP1, TUBA1A, INTS6, GADD45B, SPOCK2, EIF4A2, CHI3L2, CRIP1, RPS18, PCSK7, TES, ZBTB16, MYL12B, RNF125, PDE4B, CALM2, TRADD, RPS29, DDIT3, UBB, OCIAD2, GNG5, TGFB1, CD52, TSPAN14, GLRX, PDIA6, TIMP1, ACTR3, CYTIP, RNF19A, GNAI2, MORF4L1, RPS11, SARAF, ELOB, ITGB7, RPS21, USP15, G3BP2, CLDND1, BATF, CAP1, LIME1, NR4A2, CREM, TPI1, ARHGAP45, PYHIN1, BIRC2, ARID4B, TUBB4B, POLR2L, SHMT2, SEC61B, GUK1, PDCD4, GPR183, NINJ1, CYCS, IKZF1, CCR7, RPL8, RPS4Y1, BCLAF1, CCDC167, TMA7, PDE3B, DYNLL1, ISG15, SUMO2, RPLP2, LST1, UBL5, RNMT, ARF1, PHACTR2, OSER1, HLA-B, CCNL1, MCL1, C12orf75, GBP5, IL2RG, FYB1, CHST11, TLN1, ARPC1B, IDI1, YWHAZ, NCOA7, NUCLEOLIN, PTPN7, TLE5, DHX36, CD6, GBP2, FLNA, COX6A1, BRD2, CLEC2D, SEC11A, LCP1, EIF5A, GZMM, S100A11, TMEM156, NEDD8, TMSB4X, GADD45A, HLA-E, MT-CYB, CNOT6L, ELF1, PPP1CA, AAK1, RTKN2, LIMS1, HMGB1, IQGAP2, ATP6V0E1, SRSF7, RBMX, TOX, SSR2, DAD1, TBCB, PTGER2, DDX21, RBM38, CD247, ANXA2, SREK1, ATP6V0C, SSH2, COX8A, S1PR4, HSPD1, DDX6, PLP2, KLF2, ARPC4, SAT1, RORA, SPINT2, NPM1, NFKBIZ, PLAAT4, ITGB1, MYL6, DDX24, CCND3, PSME2, DOK2, ARL6IP5, CD2, FTL, P2RY8, NDUFV2, CITED2, MAL, PRKX, DUSP1, TAGLN2, PASK, CORO1A, UGP2, TRAT1, MT-ND5, CDKN1B, RPL39, ARL4C, PPP1R10, RBX1, IL16, SYAP1, MT-CO3, CORO1B, UBC, VSIR, LY6E, PIK3CA, SYF2, SSBP4, GIMAP4, ITGA4, BCL11B, PDE4D, PLEKHO1, GZMA, CAPZB, HBA2, C1orf56, GIMAP5, SELL, CTSL, TBCA, EIF4A1, IRF1, NDUFA13, HINT1, GAPDH, CKLF, COX4I1, AIF1, RPS10, DUSP2, SS18L2, FOSL2, TXNIP, PABPC1, FXYD5, BANF1, AQP3, ARPC5, KRTCAP2, KLF6, TPST2, IL32, MRPS6, RSRP1, TPM4, CAPZA1, PET100, NPDC1, PTMA, HPGD, CDC42SE1, TRIR, LITAF, UGCG, SMAP2, TXK, FKBP5, ARMH1, EZR, VIM, CAPG, IFI16, LTB, YPEL5, PRRC2C, XRCC5, NMT1, TXN, PFN1, PELI1, JMJD1C, DYNLT1, KLRK1, COX17, MAP3K8, B2M, EIF1AY, HAUS3, SF1, MT2A, ISG20, OAZ1, OSTF1, ANP32E, DDX5, SLCO3A1, RHOA, PPP2R5C, H3-3B, RPS3A, BIN2, CSRNP1, PSMB10, LEF1, RNF145, BIRC3, EEIG1, KLRB1, NFKBIA, HSPA8, YTHDC1, ZNF292, CLEC2B, TCF7, NBEAL1, CD55, STK17A, ARPC3, TRAPPC1, NELL2, UBE2B, RPL36AL, MT-ND4, APBB1IP, SBDS, MBP, TNFRSF1B, HSP90AA1, BCL2L11

Column: 40001_2025_3272_MOESM5_ESM.xlsx-Sheet1-gene; 40001_2025_3272_MOESM5_ESM.xlsx-Sheet1-gene_1
Genes (173): TNFAIP3, YPEL5, SGK1, ZFP36L2, DDIT4, TSPYL2, CNOT1, ARID4B, RBM8A, PRRC2C, CREM, SELL, LCK, MCL1, DDX21, UBC, WTAP, CSRNP1, JUND, WHAMM, HIPK1, TRA2A, ZFP36, VIM, RPS26, DNAJA1, LEPROTL1, LTB, TKT, EIF1B, SLC2A3, BZW1, KLF6, LITAF, ZNF791, HAUS3, RNMT, TUBB4B, ZNF90, AMD1, OSER1, HLA-B, RGCC, TRAF3IP3, ZNF331, XRCC5, ATP6V0E1, PIM3, EPC1, GPR183, CORO1A, BIRC2, MT-ND3, PRDM2, NBEAL1, MT2A, EIF5A, RNF19A, ISCA1, H3-3B, ACTG1, DUSP2, PABPC1, NCOR2, RLF, LYPD3, TMEM156, SELENOK, TLE4, TIPARP, RBM39, FTL, RPS29, SRSF2, BTG1, ACTR3, HSPA9, BRD2, PASK, IRF2BP2, DDX27, PELI1, SYF2, GADD45B, CENPC, CCL5, KDM6B, VAPA, STMN1, TUBB2A, JMY, REL, ZNF292, RPS4Y1, CAST, PPP1R15A, SRRM1, ATP6V0C, USP3, PIK3CA, NFKB1, SAT1, SYAP1, CYCS, HSPA5, ARPC5, USP36, JMJD1C, ZNF644, CCT3, HNRNPA0, IRF1, MORF4L1, NINJ1, CHD1, CD8B, TSC22D3, ANXA1, ADGRE5, SBDS, CD27, FAM177A1, JUN, IDI1, SREK1, EZR, DNAJB6, EIF5, ARL6IP5, S100B, SUB1, HBA2, FTH1, SLC38A2, MAPK1IP1L, PDE4D, IQGAP1, SOCS3, PER1, FOSL2, RBMX, ARL4C, CXCR4, RAC2, RPS27, TXNIP, DDIT3, BCLAF1, LARS1, RSRC2, RBM38, DDX24, TAMALIN, PET100, CHI3L2, NHSL2, MT-ND5, RNF125, RGS1, MIDN, ETF1, SRGN, YBX3, NR4A2, RPS10, PTPRC, JOSD1, S100A4, CTSW, KDM2A, ZC3H15, GABARAPL1, EIF1

Column: 40001_2025_3272_MOESM6_ESM.xlsx-Sheet1-Gene
Genes (613): MCL1, PCM1, SARAF, IL2RB, DDIT3, EIF3E, SEC61B, NCOR2, CIAO2B, SLC5A3, PTMA, IL32, RPLP0, RPS26, CLIC1, ITGB2, YBX3, EMP3, ATP5MC2, SDF2L1, SOD2, TNFAIP3, GZMA, ZFP36, NDUFB1, SACM1L, AKNA, BTG1, LAPTM5, LYN, CRIP1, MORF4L1, PTPRC, POMP, USP34, SLC16A3, ACAP1, SLCO3A1, MAF, RPS27, CNOT2, GIMAP7, HERPUD1, CTSC, KRT10, ISG15, RIN3, PSME1, MT-CYB, NCR3, GABARAP, CD52, UPF2, MYL6, CD300A, TXNIP, GATA3, NIBAN1, PTMS, SKI, BPTF, CNN2, COPE, LMO4, HNRNPM, CCR7, KLRB1, PLEKHO1, IFITM2, NR4A2, PSME2, CKLF, TMEM259, TES, CAPZB, CHMP4A, MRPS6, PRP4K, SNRPB, ATRX, STAT4, UBE2L6, BDP1, RPS19BP1, SELENOK, RPL7, ATP5PO, CEMIP2, ARAP2, UBE2S, P2RY8, MYOM2, ZEB2, CD81, IL7R, BIRC2, BCL11B, DDX21, MTFP1, MPHOSPH8, UBC, PLXND1, CFL1, FAM177A1, FOSL2, CD3E, BHLHE40, DDX17, RBM25, KMT2E, TOB1, PIM3, RBM39, DNAJB6, TUBA4A, SAMD3, UQCRQ, RNF181, CLIC3, RPS29, RBMX, LEPROTL1, KLRC1, NBEAL1, SIRT2, RPS6, ITM2A, BRD7, DSTN, MBP, COX7B, SRGN, DDX6, JOSD1, HLA-E, MAL, JUNB, PLP2, C11orf58, YPEL3, C12orf57, EMD, PABPC1, SMAP2, ATM, REEP5, VPS13C, NKTR, SORL1, RNF115, IFRD1, RBM38, PLEKHA2, SLC38A2, SUN2, SH2D1B, MBNL1, SPCS2, MRFAP1, IL16, CEBPB, IL18R1, CD48, MAP3K8, DAD1, TLE4, HAVCR2, NCAM1, HNRNPU, RHOF, PMAIP1, PPP1R12A, PRDM2, GYPC, METRNL, S100A6, CEBPD, ALOX5AP, VIM, KLRC2, LTB, DUSP1, ROCK1, CNOT1, CBLB, LYST, PDE4B, GOLGB1, MARCKSL1, GPR183, ARL4C, CELF2, GZMM, DNAJA1, SFPQ, DDX24, ARHGEF7, RPS10, ABI3, CYTIP, LNPEP, GABARAPL1, SH3BGRL3, SRRM1, RPL39, DYNLL1, SAP30BP, ATAD3B, HIPK1, STK17B, TPM4, TCF25, MT-ND5, GGA2, RPL23, FCGR3A, NR3C1, NKG7, LMNB1, CHD2, PRDX6, RGCC, MYH9, SLA, COTL1, SMAD7, WIPF1, ST3GAL5, MT-ATP6, DDX3X, APOBR, USP8, IFITM1, ARID5B, SYTL3, B3GNT7, VSIR, IDS, RALGAPA1, AHNAK, GADD45B, MT-ND1, KLRG1, CD7, LBH, CMC2, SAMSN1, IFI16, SLC39A10, ARHGAP9, PNN, LYAR, FCER1G, RACK1, MT-CO2, CORO1A, ACTB, NDUFS5, ATP6V0C, MT-CO1, CCNL1, RGS10, SCAF11, CXCR3, ARPC5L, BATF, S100A4, ATG12, JUN, IER2, CORO1B, PPA1, ARL6IP1, ARPC4, EEF1B2, H1-2, RBM23, RSRP1, ARPC1B, ZBTB16, B3GNT2, FYN, UBALD2, CXCR4, TBCA, RPS8, SLA2, ATP5F1E, LIME1, CALR, RAB8B, TAPBP, DUSP2, LUC7L3, MT1X, YPEL5, RBPJ, MT-ND4L, HLA-C, LIMD2, GCC2, TERF2IP, PRF1, SLC7A5, MGAT4A, CMC1, PTPRE, ERGIC1, LSP1, AREG, TLN1, RNF213, LGALS1, SH2D1A, TENT4B, ITM2C, LRRFIP1, JAK1, FGFBP2, PIK3R1, CD63, HSP90AB1, HCST, B4GALT1, ARID1B, TRMT112, ARHGEF1, FTH1, UCP2, TGFB1, CIRBP, PSMA7, SAT1, TYROBP, IST1, GNLY, DDX27, HNRNPL, HLA-A, MECP2, HNRNPUL1, S100A10, SH3BP5, SOCS3, BIRC6, VDAC2, CTSW, NEDD8, CNOT6L, RBX1, TMEM123, MT-ND4, LITAF, PAIP2, KLRK1, ARGLU1, SYNE2, RNF166, SLC3A2, PMEPA1, VAMP5, GPRIN3, PREX1, EEF1G, PET100, DHRS3, HSP90B1, LEF1, EIF3H, ABLIM1, KDM5B, VPS37B, BOD1L1, TENT5C, CD38, TFRC, ANXA1, FMNL1, GRK2, TAMALIN, GOLGA2, TXK, RPL31, ERN1, YWHAZ, NMT1, SPON2, SYAP1, LDHA, AIF1, KLF6, MACF1, MYL12A, ZNF331, RNASEK, RPL38, CHST12, ZBTB7A, SKIL, ZFP36L2, CLDND1, SMIM7, EML4, PHACTR2, PDE3B, MRPS18C, NFE2L2, ARID5A, LAT, GCHFR, NPM1, ITGAE, SEC62, PRDX2, COX17, FUS, PDIA3, MT-CO3, GNG2, FRG1, MIF, LDHB, GZMK, COX4I1, CD8A, MYDGF, IRF1, C1orf21, PGK1, RAMP1, ATP5IF1, DUSP21, EZR, RUNX3, MVD, BRD2, INTS6, DNAJB11, SPOCK2, ABCF1, PRPF6, IFNGR1, GZMH, HDGFL3, ABCB1, ACTG1, CD3D, NDUFA6, CCSER2, EIF2S2, NOSIP, RNF19A, TACC1, PPP1R14B, MT-ND2, MRPL20, GALNT11, UTRN, SLFN13, B2M, IRAG2, P2RX5, HOPX, ERBIN, FAM32A, FLNA, CD247, H1-10, MYC, ARHGDIB, HSPA5, EIF4EBP1, PTK2B, MT-ND3, PSMB9, MCTP2, FYB1, EMB, REL, EFHD2, CHD1, ANKRD11, PPP2R5C, GTF3A, PPP1R15A, LCK, SAR1A, COX6A1, VAMP2, MT2A, CTNNB1, CCL5, SQSTM1, FOS, SDCBP, PPIB, SLC38A1, LPGAT1, EIF1, MXD4, ITGA6, AGO2, RAC2, TMEM50A, CD44, CASP4, IQGAP2, IFITM3, PRKX, PCSK7, SYNE1, ADGRE5, ARF1, SRRM2, HLA-B, PLAAT4, SUB1, RPL4, MSN, KLRD1, LAPTM4A, XCL1, DRAP1, XCL2, RBM8A, SH2D2A, MYO1F, CD69, TMSB4X, DNAJB1, TC2N, OST4, CEP78, IQGAP1, PTPN7, CD99, GPR171, RPS17, STAG2, CREM, GSTP1, TSPYL2, CST7, CD6, OTULIN, YWHAQ, SRSF7, NUCB2, ATP5MJ, ITGB1, PSMD13, HNRNPC, PARP8, PDCD4, GTF2I, CD27, YBX1, AAK1, DDIT4, CD3G, HNRNPDL, BCLAF1, SMG1, CSNK1D, RNF145, JUND, TSC22D3, RPS20, NFKBIA, GUK1, DHX36, CALM1, ID2, MANF, TRABD, ATP5ME, KMT2C, MATK, TNFRSF1B, RSL1D1, CD58, TSG101, CLEC2B, APMAP, CIB1, CWF19L2, PPP1CA, GAPDH, TM9SF1, H3-3B, SRSF3, ITGA4, TMEM107, INPP5D, CMIP, RPS4Y1, AUTS2, SEC61G, PFN1, APOBEC3G, KLRC3, CD74, NFKBIZ, C12orf75, TFDP1, SLC25A3, HSP90AA1, FOXP1, LCP1, RPL36AL, COPB1, GK5, DYNC1H1

Column: 40001_2025_3272_MOESM6_ESM.xlsx-Sheet1-gene
Genes (611): KRT10, HNRNPM, BRD7, MANF, KMT2C, IER2, FLNA, ZEB2, SORL1, PSMA7, GYPC, POMP, CLEC2B, EIF1, IQGAP2, REL, YWHAQ, PRP4K, CEBPB, NCAM1, CD7, C1orf21, MRPL20, C12orf75, HNRNPUL1, PSME2, FOSL2, PRF1, YWHAZ, MORF4L1, FOS, RPL31, ATM, FOXP1, TOB1, DNAJB11, ROCK1, SPCS2, FRG1, GTF2I, DSTN, RSL1D1, VPS13C, RBM23, SKI, TAPBP, ABCB1, SH2D1B, RNF181, TRABD, ERN1, ARID1B, MPHOSPH8, ANKRD11, ATP5MJ, CBLB, PRDX6, TSPYL2, LDHA, ERBIN, SLFN13, P2RX5, FUS, ARGLU1, TUBA4A, HOPX, SLC38A2, SAR1A, CD58, KDM5B, SAT1, CEBPD, EIF3E, SMAP2, ZFP36L2, LYST, ARL4C, DDIT4, MAL, MT1X, BHLHE40, GATA3, KLRG1, TMEM50A, CD48, FMNL1, CXCR3, SRSF7, SEC62, GAPDH, SLC7A5, LUC7L3, RBPJ, C11orf58, PRDM2, PPP1R14B, CHMP4A, RSRP1, CD81, TLE4, EMP3, SUB1, ALOX5AP, FTH1, HAVCR2, CD44, CLIC1, SYTL3, ATP6V0C, MYDGF, HLA-C, PPP1R12A, CST7, TMEM107, GABARAPL1, ARF1, IST1, PMEPA1, B2M, REEP5, PPP1R15A, MBNL1, RNF213, EMD, UPF2, RPL39, PPA1, HSPA5, MT-ND1, WIPF1, JUND, TES, CREM, FGFBP2, CORO1A, GSTP1, DDX6, GCHFR, TENT4B, TC2N, CMIP, GNG2, CAPZB, FCER1G, CTSC, YBX1, TFDP1, C12orf57, TSC22D3, UTRN, MT-ND4, NFKBIZ, CMC2, TNFRSF1B, GABARAP, PDCD4, RPLP0, DUSP1, CD38, BDP1, AHNAK, EMB, MRPS6, NDUFA6, SOCS3, CYTIP, ARPC1B, APOBEC3G, ITGAE, TM9SF1, UQCRQ, EIF3H, RNF145, CD69, CRIP1, ISG15, GIMAP7, NFKBIA, MT2A, GADD45B, NUCB2, CNOT1, CD63, PCM1, RPL38, TNFAIP3, MT-CO1, ITGA4, SCAF11, EZR, KLRC2, PPP1CA, KLRB1, RIN3, USP8, RPL36AL, PHACTR2, ARHGAP9, CD3E, SH3BP5, TMEM259, BIRC6, ZBTB7A, GOLGB1, ARHGDIB, SLA, MSN, LAT, PTPRE, ATP5MC2, CCSER2, INPP5D, BIRC2, LYAR, DHX36, TMSB4X, RNF19A, PFN1, IL18R1, S100A10, MARCKSL1, IFITM2, VAMP5, ACTG1, CD3D, PMAIP1, SH2D1A, PPIB, CHST12, TACC1, OST4, S100A6, PSMD13, EEF1G, IL7R, GUK1, SYNE1, DDIT3, CWF19L2, LAPTM4A, HSP90AB1, H1-2, DDX21, GPR171, ARHGEF1, SRSF3, GK5, MECP2, ID2, INTS6, MBP, USP34, SEC61B, RPL7, ARPC5L, PIM3, S100A4, SIRT2, HERPUD1, RBMX, TMEM123, CCNL1, FAM32A, MYL12A, BATF, STK17B, PREX1, SUN2, PTMS, GNLY, RPS4Y1, PAIP2, BTG1, VDAC2, HCST, CNOT2, MCL1, EFHD2, SLC25A3, APOBR, APMAP, SLC3A2, IRAG2, ARPC4, AREG, UCP2, ITGB1, STAT4, PRDX2, RNF115, SLC39A10, OTULIN, RPS29, CTSW, RPS10, RGS10, ATRX, ARHGEF7, EIF4EBP1, RACK1, DNAJB1, IQGAP1, CXCR4, TENT5C, EEF1B2, COX4I1, CALR, SH3BGRL3, UBC, ZFP36, B3GNT2, PTPN7, FYN, ATG12, SYAP1, BRD2, SMG1, HNRNPDL, RNASEK, NKTR, NDUFS5, SRGN, PCSK7, TCF25, EML4, TXNIP, LYN, MYH9, NCR3, GZMA, ACTB, PLP2, COTL1, LMO4, PSME1, MTFP1, SNRPB, SRRM2, RNF166, PLEKHO1, ZNF331, PLEKHA2, NDUFB1, CD74, NEDD8, LAPTM5, RPL4, PDIA3, LIMD2, MYL6, GCC2, RPL23, CNOT6L, KLRK1, NKG7, SAMD3, CEMIP2, SAMSN1, PARP8, GOLGA2, ARID5A, RAB8B, SYNE2, SPON2, TBCA, VIM, SMIM7, MAP3K8, LDHB, RGCC, RBX1, KLRC3, ATP5IF1, COPB1, DYNLL1, LCP1, IFITM3, IRF1, SFPQ, UBALD2, IL16, MYO1F, MT-CO3, LEF1, GPR183, DDX3X, MRFAP1, TYROBP, SKIL, CCR7, SAP30BP, PGK1, MT-ATP6, UBE2S, CALM1, MRPS18C, IFRD1, NOSIP, CTNNB1, ARL6IP1, LCK, HDGFL3, ABLIM1, STAG2, FYB1, EIF2S2, H1-10, FCGR3A, BOD1L1, RPS26, HNRNPC, ADGRE5, SOD2, HIPK1, NIBAN1, SLC16A3, RBM8A, NPM1, RAC2, SQSTM1, DDX27, DYNC1H1, P2RY8, CASP4, CD247, SH2D2A, COX17, LPGAT1, ZBTB16, KLRD1, JAK1, RPS19BP1, SACM1L, LBH, VAMP2, SDF2L1, ITM2A, CHD2, IL32, JUNB, ANXA1, ATP5PO, MAF, ARAP2, HNRNPL, JUN, LRRFIP1, SLA2, RPS17, RUNX3, ABCF1, RPS6, ITM2C, PNN, NMT1, PTMA, MT-CO2, CHD1, CSNK1D, GPRIN3, LITAF, MXD4, KLRC1, PET100, TAMALIN, GZMK, NR4A2, PLXND1, PRPF6, ST3GAL5, AAK1, ARID5B, CD99, RBM39, VPS37B, PSMB9, B3GNT7, ATAD3B, PRKX, ATP5F1E, GGA2, H3-3B, CLDND1, MACF1, COX7B, IFI16, HLA-B, FAM177A1, MYC, PDE4B, ITGB2, AKNA, TERF2IP, DHRS3, HLA-A, HSP90AA1, VSIR, SMAD7, CLIC3, PPP2R5C, AGO2, IL2RB, MT-ND2, ERGIC1, IFNGR1, TRMT112, RHOF, CNN2, PIK3R1, TLN1, HNRNPU, MT-ND4L, CD300A, ATP5ME, RALGAPA1, LEPROTL1, CD6, TPM4, CELF2, PTK2B, LMNB1, CKLF, GALNT11, TSG101, COPE, BPTF, LIME1, YBX3, SARAF, UBE2L6, CCL5, ABI3, MIF, CD3G, CFL1, YPEL5, SLC38A1, LTB, NBEAL1, LGALS1, DNAJA1, SEC61G, BCLAF1, BCL11B, KMT2E, MGAT4A, DNAJB6, CD27, ITGA6, B4GALT1, HSP90B1, XCL1, MVD, CIB1, MCTP2, CD52, MYOM2, ACAP1, GZMH, IFITM1, RPS8, DRAP1, PTPRC, RBM38, COX6A1, RPS20, MT-ND3, RPS27, PLAAT4, KLF6, CIRBP, SRRM1, CMC1, DDX24, DAD1, SLCO3A1, GRK2, MT-ND5, CORO1B, LNPEP, NCOR2, PABPC1, NR3C1, GTF3A, PDE3B, TGFB1, GZMM, HLA-E, DUSP2, AIF1, AUTS2, RBM25, TXK, SLC5A3, SELENOK, MT-CYB, JOSD1, XCL2, CD8A, DDX17, YPEL3, LSP1, MATK, RAMP1, NFE2L2, IDS, METRNL, CEP78, SDCBP, SPOCK2, CIAO2B
